Paper: PMC6817565 (part 1 of 3)
Gene lists read by software from the paper's tables and supplementary files (Rummagene). Names were converted to human gene symbols, whatever the organism studied; row order is not kept.

Column: DataSheet_1.xlsx-supplementary_table_1-supplementary_table_1_Genes_in_brown_module
Caption: two included piRNAs. Module brown consisted of hsa_piR_000627, hsa_piR_005553, and 2,721 other genes ( **Supplementary Table 1**)  Click here for additional data file
Genes (1934): AADAT, AARS2, ABCA1, ABCA2, ABCB8, ABCB9, ABCC11, ABCD1, ABCF2, ABHD12, ABHD14A, ABHD15, ABHD16B, ABHD17B, ABHD8, ABL1, ABT1, ABTB1, ACAD10, ACAD11, ACAP3, ACBD6, ACER2, ACIN1, ACKR3, ACLY, ACOX3, ACP1, ACP4, ACP6, ACSF3, ACTB, ACTMAP, ACTN1, ACTR1B, ADAM15, ADAMTS1, ADAMTS7, ADAR, ADARB2, ADAT1, ADAT3, ADCY1, ADCY2, ADCY3, ADD1, ADGRA2, ADGRG1, ADGRL1, ADNP, ADNP2, ADPRS, ADRB2, AFDN, AGAP1, AGAP3, AGAP9, AGPAT3, AIMP1, AK2, AKAP19, AKAP8L, AKT1, AKT1S1, AKT2, ALDH3A2, ALG12, ALKBH5, ALKBH7, ALOX12, AMDHD2, AMFR, AMN, ANAPC11, ANAPC2, ANGEL1, ANGEL2, ANGPTL2, ANGPTL8, ANKFY1, ANKK1, ANKRD10, ANKRD11, ANKRD13D, ANKRD23, ANKRD52, ANKRD9, ANKS1A, ANKS1B, ANKS3, ANKS6, ANTKMT, ANXA11, AOPEP, AP1B1, AP1G2, AP2A1, AP3D1, AP3S1, AP3S2, AP4M1, AP5B1, AP5S1, APBA1, APC2, APEH, APEX2, APH1A, APOBEC3F, APOE, APRT, AQP11, ARFGAP2, ARFGEF1, ARGLU1, ARHGAP28, ARHGAP35, ARHGAP39, ARHGAP8, ARHGDIA, ARHGEF1, ARHGEF16, ARHGEF7, ARID3A, ARID5B, ARIH2, ARL4C, ARL6IP6, ARMC5, ARMC7, ARMC8, ARPC4, ARPC5L, ARRB1, ARRDC1, ARRDC2, ARRDC3, ARVCF, ASB1, ASB16, ASB6, ASPG, ASPRV1, ASPSCR1, ASTN2, ASXL1, ATAD3B, ATF4, ATF5, ATG101, ATG16L2, ATG4B, ATG7, ATL2, ATM, ATOH8, ATOSB, ATOX1, ATP11A, ATP11C, ATP13A1, ATP2B1, ATP8B2, ATP9A, ATXN10, AUTS2, AVEN, B3GALT6, B3GNT9, B4GALNT4, B4GAT1, BACC1, BACH1, BAIAP2L1, BAX, BBOF1, BCAS3, BCL2L2, BCL7A, BICRA, BIN3, BIVM, BLOC1S3, BLTP1, BLTP2, BMP1, BMP2, BMP8A, BOC, BOK, BOP1, BORCS6, BORCS8, BRD3, BRD4, BRD9, BRF1, BRME1, BRWD1, BSN, BST2, BTAF1, BTBD2, BUD23, C15orf61, C19orf25, C1QTNF3, C1orf226, C1orf54, C20orf144, C2CD4C, C3, C6orf132, C8orf34, C9orf43, CABIN1, CABLES2, CACTIN, CADM4, CADPS, CALM3, CAMK2B, CAMK2N2, CAMSAP2, CAMSAP3, CAPN1, CAPN15, CAPRIN1, CAPS, CAPZB, CARD11, CARD8, CARM1, CASTOR2, CASZ1, CATSPERH, CBLN3, CBR3, CBX3, CBX4, CBX6, CBX7, CBY3, CC2D1B, CCAR2, CCDC102A, CCDC12, CCDC127, CCDC134, CCDC136, CCDC157, CCDC159, CCDC167, CCDC183, CCDC22, CCDC40, CCDC50, CCDC57, CCDC61, CCDC71, CCDC85B, CCDC86, CCDC88C, CCDC9, CCDC97, CCDC9B, CCN4, CD2BP2, CD37, CD72, CD74, CD81, CD82, CDC25B, CDC37, CDC42BPA, CDC42BPB, CDC42BPG, CDC42EP1, CDC42EP3, CDK10, CDK14, CDR2, CDR2L, CDV3, CELSR1, CEMP1, CENPB, CENPT, CENPX, CEP164, CEP72, CERS4, CFAP119, CFAP157, CFAP410, CFLAR, CGN, CHAF1A, CHD3, CHD7, CHEK2, CHERP, CHIC2, CHKA, CHKB, CHMP3, CHMP4B, CHMP6, CHPF2, CHRM1, CHST10, CHST2, CHTF18, CIAO3, CIC, CIMAP1B, CINP, CITED2, CLASRP, CLBA1, CLCN7, CLDN7, CLK1, CLK3, CLN6, CLPTM1, CLTCL1, CLUH, CMIP, CMTR1, CNDP2, CNNM1, CNNM4, CNP, CNPPD1, CNPY3, COA3, COG8, COL18A1, COL5A1, COL6A1, COL7A1, COLGALT1, COMMD5, COMT, COQ5, CORO1B, COX7A1, COX7A2L, COX8A, CPLANE2, CPNE1, CPSF4, CPT2, CPTP, CPXM1, CRACR2B, CRELD2, CROCC, CRTC1, CSAD, CSDC2, CSGALNACT1, CSK, CSNK1D, CSNK1E, CSNK1G2, CST7, CSTB, CTBP2, CTC1, CTDNEP1, CTDSP1, CTNNBIP1, CTNS, CTPS2, CTRL, CTSA, CTSB, CTSD, CTSF, CTTN, CTU1, CTXN1, CUEDC1, CUL4A, CUL9, CUX2, CXXC5, CYB561A3, CYB561D2, CYB5R3, CYBC1, CYGB, CYP51A1, CYS1, CYSRT1, CYTH1, D2HGDH, DAP, DAPK3, DAZAP1, DBF4B, DBN1, DBNL, DBP, DCAF10, DCAF12L2, DCAF7, DCLK2, DCPS, DCTN4, DDA1, DDB1, DDX28, DEF6, DEGS2, DENND2A, DENND2B, DENND3, DENND6B, DEXI, DGAT1, DGCR2, DGKD, DGKQ, DGKZ, DHRS3, DHX30, DHX34, DHX8, DIDO1, DIP2A, DIPK1B, DIPK2A, DIRAS1, DIS3L2, DLGAP4, DLL4, DLST, DMPK, DMXL1, DNAAF1, DNAAF5, DNAAF9, DNAJB1, DNAJC14, DNAJC30, DNAJC4, DNAL4, DNASE1, DNASE1L2, DND1, DNLZ, DNM1, DNM2, DNMT3A, DNPEP, DOCK6, DOLK, DOP1B, DOT1L, DPAGT1, DPCD, DPYSL3, DRC3, DSE, DST, DUSP7, DVL2, DYNC2I2, DZIP1L, E2F1, EAF1, ECE1, ECHDC2, ECHS1, EDC3, EDEM1, EEF1AKMT4, EEF2, EEFSEC, EFCC1, EFNB1, EGLN2, EHD1, EHMT1, EIF1, EIF2AK3, EIF3I, EIF4EBP3, EIF5AL1, ELF1, ELP1, ELP5, EMC10, EME2, EMILIN3, EML2, ENDOG, ENGASE, ENO3, ENOSF1, ENTPD2, ENTPD5, ENTPD6, EP300, EPAS1, EPCAM, EPHA10, EPHX2, EPN1, EPN2, EPS8L2, ERBB2, ERCC2, ERG28, ERGIC1, ERN1, ERVH48-1, ESRRA, ESYT1, EVA1B, EVA1C, EVI5L, EVL, EVPL, EXD3, EXOC3, EXOC7, EXTL3, FAAH, FAAP20, FADD, FADS1, FAM107A, FAM117A, FAM120C, FAM171A2, FAM20C, FAM229A, FAM43A, FAM50A, FAM81A, FANCA, FAT1, FBRS, FBRSL1, FBXL14, FBXL17, FBXL19, FBXL6, FBXL7, FBXO10, FBXO11, FBXO24, FBXO42, FBXO46, FBXW7, FCGBP, FCGRT, FEM1A, FEV, FGD1, FGD2, FH, FHIP2B, FIZ1, FKBP1C, FKBP2, FLCN, FLRT1, FLT4, FLVCR2, FN3K, FNDC10, FOS, FOXA1, FOXK1, FOXK2, FOXO3, FOXO4, FOXQ1, FOXS1, FRAS1, FRAT2, FRMD4B, FSTL3, FTSJ3, FZD1, FZD8, FZR1, GAA, GADD45G, GADD45GIP1, GAK, GALNS, GALNT17, GAMT, GAPDHS, GARRE1, GAS2, GAS6, GATA2, GATA5, GATD1, GBE1, GBF1, GCC1, GCN1, GDF15, GDPGP1, GEMIN4, GEMIN5, GGT7, GHR, GID4, GIGYF1, GIMAP2, GIPC3, GJD3, GLB1L, GLB1L2, GLB1L3, GLG1, GLI4, GLRX5, GLUD2, GMPPB, GMPR, GNA11, GNA12, GNAI2, GNB1L, GNG7, GNPTG, GORASP1, GOSR2, GOT1, GPAT4, GPATCH4, GPC1, GPHN, GPKOW, GPR137, GPR27, GPR37, GPS1, GPS2, GPSM1, GRAMD1A, GRB10, GRHL2, GRID2IP, GRK2, GRM7, GRWD1, GSAP, GSE1, GSN, GSS, GSTZ1, GTF2E2, GTF3C1, GTF3C2, GTPBP1, GTPBP2, GUCY1A1, H1-0, H1-10, H1-2, H1-3, H1-4, H1-5, H2AC11, H2AC12, H2AC13, H2AC15, H2AC16, H2AC25, H2BC12, H2BC26, H3-3B, H3C10, H3C11, H3C7, H4C1, H4C16, H4C2, H4C4, HAGH, HAGHL, HARBI1, HARS1, HAS3, HCFC1, HCN2, HDAC4, HDAC5, HDAC9, HDLBP, HELZ2, HERC4, HES1, HEXD, HGD, HGS, HGSNAT, HID1, HIGD2A, HIRIP3, HMCES, HMCN2, HMGCL, HMGN2, HNRNPA0, HNRNPF, HNRNPL, HNRNPM, HNRNPUL1, HOXB13, HOXC4, HPCA, HPCAL1, HPDL, HPN, HPS6, HS1BP3, HS6ST1, HSD11B2, HSD17B1, HSF1, HTRA2, HTRA3, HTT, HUNK, IDUA, IER5L, IFT122, IFT80, IGF1R, IGF2R, IGHMBP2, IK, IL18BP, IL2RB, ILF3, IMP3, INAFM1, ING5, INHA, INO80E, INPP4A, INPP5E, INPP5K, INSR, INSYN1, INSYN2B, INTS1, INTS10, INTS5, IP6K2, IPO13, IPPK, IQCN, IQGAP2, IQSEC1, IQSEC2, IRF2BP1, IRF2BPL, IRGQ, IRS1, ISG20L2, ISY1, ITFG1, ITGA3, ITGB2, ITGB5, ITGB8, ITPA, IVD, JAG1, JAK3, JPT2, JUN, JUP, KANK1, KANK2, KARS1, KAT2A, KATNB1, KCND1, KCNJ11, KCNK5, KCNN2, KCTD11, KCTD5, KDELR1, KDELR2, KDM2A, KDM2B, KDM3B, KDM4A, KDM4B, KHDRBS3, KHNYN, KHSRP, KIAA0319L, KIAA1671, KIF13B, KIF1C, KIF5C, KIFC2, KLC1, KLC2, KLC4, KLF15, KLF16, KLF2, KLF4, KLF5, KLHDC4, KLHDC7B, KLHL11, KLHL22, KLHL24, KLHL25, KLHL26, KLHL29, KLHL36, KLK2, KLK3, KMT2B, KMT2D, KMT5A, KMT5B, KMT5C, KNDC1, KRT14, KTI12, KXD1, L3MBTL1, LAMA5, LAMC3, LAMP5, LAMTOR4, LARP1, LARP4B, LATS2, LBHD1, LCAT, LCNL1, LDLRAD4, LDLRAP1, LEMD2, LETM1, LHPP, LIMD2, LIME1, LINGO3, LMAN2, LMF1, LMNA, LMNB2, LMTK2, LNPEP, LOC102724428, LOC728743, LONP1, LONRF1, LRFN1, LRFN3, LRMDA, LRP3, LRP5, LRPAP1, LRRC27, LRRC3, LRRC45, LRRC47, LRRC75A, LSM7, LTBP4, LYL1, LYPD3, LYPLA2, MACIR, MAD1L1, MAEA, MAFG, MAGEE1, MAGEH1, MAGEL2, MAGI3, MAMDC4, MAN1C1, MAN2B2, MAP2K2, MAP2K7, MAP3K10, MAP3K2, MAP9, MAPK12, MAPK13, MAPK8IP3, MAPK9, MAPKAPK2, MARCHF9, MARCKSL1, MAST3, MATCAP1, MAU2, MAVS, MBD3, MBNL1, MBOAT1, MBTPS1, MC1R, MCF2L, MCFD2, MCM3AP, MCRIP2, MDGA1, MEA1, MED11, MED15, MED9, MEF2D, MEGF6, MEIS1, MELTF, MEPCE, METRN, METTL22, METTL27, MEX3C, MFSD11, MFSD12, MGAT1, MGAT2, MGMT, MGRN1, MIB2, MICAL3, MICALL1, MICALL2, MID2, MIER2, MLLT1, MLLT11, MMAB, MMP15, MMP2, MMP24, MMP24OS, MMP25, MMP9, MN1, MNMIP1, MNT, MOB2, MOB3A, MOCOS, MORC2, MORN1, MPC2, MPRIP, MPV17, MRGBP, MRNIP, MROH1, MRPL14, MRPL20, MRPL37, MRPL41, MRPL54, MRPL57, MRPS15, MRPS17, MRPS21, MRPS26, MRPS30, MRTO4, MSI2, MSL1, MSMP, MSX1, MTA1, MTA2, MTA3, MTARC1, MTCL1, MTCL2, MTG1, MTG2, MTHFR, MTHFSD, MTOR, MTRFR, MTSS2, MUC3A, MUL1, MX2, MXD3, MXD4, MXRA7, MYCL, MYDGF, MYH9, MYL5, MYL6, MYLIP, MYLK, MYO15B, MYO1C, MYORG, MYPOP, N4BP1, N4BP3, NACC1, NACC2, NADSYN1, NAGLU, NALF2, NATD1, NBEA, NBEAL2, NBPF19, NCBP2AS2, NCOA2, NCOA4, NCOA5, NCOR2, NDEL1, NDRG1, NDST1, NDUFA1, NDUFA11, NDUFA8, NDUFAF3, NDUFAF8, NDUFB11, NDUFS6, NECAB3, NECTIN1, NECTIN2, NELFA, NEURL2, NF2, NFAM1, NFIC, NFIX, NGRN, NHERF2, NHS, NINL, NIP7, NIPSNAP1, NISCH, NKAIN1, NLGN2, NME4, NOA1, NOB1, NOD1, NOL12, NOL8, NOSIP, NOTCH1, NOTCH3, NOXA1, NPB, NPC2, NPIPA9, NPLOC4, NPRL3, NPTX2, NR2F6, NR4A1, NR4A2, NRARP, NRROS, NSD2, NTF4, NTHL1, NTMT1, NTN3, NUDC, NUDCD3, NUDT14, NUDT22, NUMA1, NUP188, NUP205, NUP210, NUP62, NXF1, NXT1, OAS3, OAZ1, OBSL1, ODAD3, OGFOD3, OGFR, OMP, OPLAH, ORAI3, OSBPL5, OSR1, OTUD7B, P2RY11, P2RY4, P3H3, P4HTM, PABIR3, PACS1, PACS2, PACSIN3, PAFAH1B1, PAK4, PALLD, PALM, PANK2, PAQR3, PARD6G, PARP1, PARP10, PARP6, PARS2, PARVG, PBX1, PC, PCBP1, PCDH12, PCDHB5, PCID2, PCIF1, PCNP, PCNT, PCNX3, PDAP1, PDCD11, PDE4B, PDE5A, PDE8B, PDF, PDGFA, PDGFB, PDGFRB, PDIA4, PDIA5, PDLIM7, PDXK, PEF1, PELO, PEPD, PER1, PEX10, PEX6, PFDN2, PGAM2, PGAP6, PGBD2, PGD, PGLS, PGM1, PGP, PGPEP1, PGS1, PHAF1, PHF12, PHF2, PHF21B, PHLDB3, PHLPP1, PHPT1, PI4KA, PIAS4, PICK1, PIDD1, PIEZO1, PIGG, PIGQ, PIKFYVE, PILRB, PIM3, PINK1, PIP5K1C, PISD, PITHD1, PITX1, PKD1, PKM, PKMYT1, PKP3, PLCH2, PLEC, PLEKHF1, PLEKHH1, PLEKHH3, PLEKHJ1, PLEKHN1, PLOD1, PLTP, PLXNA1, PLXNA3, PLXNB1, PLXNB2, PLXNB3, PLXND1, PMEL, PMEPA1, PMFBP1, PMVK, PNKP, PNMA8B, PNPLA2, PNPLA7, POFUT2, POLD4, POLDIP2, POLR2J, POLR2L, POLR3H, POLRMT, POM121, POM121C, POP4, POP7, POU2AF3, POU2F2, POU5F2, PPAN, PPCDC, PPDPF, PPIB, PPM1L, PPP1CA, PPP1R13B, PPP1R14B, PPP1R16A, PPP1R3E, PPP1R3F, PPP1R3G, PPP1R7, PPP1R9B, PPP2R5C, PPP4R1, PPP5C, PPP6R1, PRAC1, PRCC, PRDX5, PREX1, PRKACA, PRKCE, PRKCH, PRKCI, PRKCSH, PRKCZ, PRKD1, PRKRIP1, PRMT2, PRMT7, PROB1, PROCR, PROM2, PRPF19, PRPF6, PRR12, PRR14, PRR36, PRRX2, PRSS53, PRSS8, PSD4, PSEN2, PSKH1, PSMB2, PSMD3, PSTK, PSTPIP1, PTCD1, PTCH1, PTGDS, PTMA, PTOV1, PTP4A1, PTPA, PTPDC1, PTPN18, PTPRF, PTTG1IP, PURA, PWWP2B, PWWP3A, PXDN, PXN, PYGB, PYGO2, QRICH2, QTRT1, RAB11B, RAB11FIP4, RAB11FIP5, RAB17, RAB33B, RAB35, RAB40B, RAB40C, RABGEF1, RABL6, RAC2, RACK1, RAD23B, RAD9A, RAI1, RALGAPA2, RALGDS, RAMP3, RASD2, RBBP6, RBFOX2, RBL2, RBM12B, RBM14, RBM15B, RBM17, RBM7, RBPMS, RC3H1, RCC1L, RCC2, RCOR3, RECQL5, REEP6, REM1, RERE, RETREG2, REXO1, RFFL, RFX1, RGL4, RGMB, RGS11, RGS12, RHBDF1, RHOA, RHOD, RHOF, RHOQ, RHOT2, RHPN1, RIC8A, RIN2, RIOX1, RIPOR1, RNF10, RNF103, RNF113A, RNF123, RNF126, RNF130, RNF149, RNF150, RNF168, RNF170, RNF187, RNF207, RNF213, RNF215, RNF216, RNF4, RNF44, ROCK1, ROM1, RPL10, RPL18A, RPL19, RPL30, RPL36, RPLP1, RPS19, RPS28, RPS6KA2, RRP36, RRP9, RSAD1, RTL6, RTL8A, RTN4RL2, RUFY1, RUNX2, RUSC1, RUVBL1, RXRA, SAFB2, SALL2, SAMD1, SAMD10, SAMD4B, SANBR, SAR1B, SARM1, SART1, SASH3, SAT1, SATB2, SBF1, SBF2, SBK1, SCAF1, SCAMP2, SCAMP4, SCAP, SCMH1, SCRN2, SCX, SDF2L1, SDHA, SDHAF1, SDHC, SEC22C, SEMA4C, SEMA4D, SEMA6B, SENP3, SEPHS2, SEPTIN2, SEPTIN9, SERGEF, SET, SETD2, SETD3, SEZ6L2, SF1, SF3A1, SF3A2, SF3B5, SFI1, SFN, SFRP1, SGMS1, SGSH, SGSM2, SGTA, SH2B3, SH3BP1, SH3BP5L, SH3D19, SH3GLB2, SH3RF3, SH3TC1, SH3YL1, SHANK2, SHARPIN, SHC2, SHROOM2, SIAH1, SIDT2, SIGIRR, SIPA1L3, SIRAL1, SIRAL2, SIVA1, SIX5, SLAIN2, SLC11A2, SLC12A9, SLC17A9, SLC19A1, SLC1A4, SLC1A5, SLC25A10, SLC25A21, SLC25A23, SLC25A36, SLC25A38, SLC25A42, SLC25A45, SLC26A1, SLC26A6, SLC27A1, SLC27A4, SLC27A5, SLC30A4, SLC35E2B, SLC38A10, SLC39A10, SLC39A3, SLC45A4, SLC52A2, SLC5A1, SLC5A2, SLC5A6, SLC66A2, SLC6A8, SLC75A1, SLC7A1, SLC9A3, SLC9A5, SLC9A8, SLIT2, SLMAP, SLX4, SMAD7, SMARCA2, SMARCA4, SMC4, SMIM10L2A, SMO, SMPD2, SMPD3, SMPD4, SMYD5, SNAPC4, SNED1, SNRNP200, SNRNP70, SNTA1, SNX8, SOBP, SOCS5, SOD3, SOWAHB, SOX12, SOX18, SP2, SPATA21, SPATA25, SPATA2L, SPG7, SPINDOC, SPINT2, SPIRE2, SPPL2B, SPPL3, SPRN, SPRY1, SPRY4, SPTAN1, SPTBN5, SQLE, SQSTM1, SRA1, SRCAP, SREBF1, SRGAP2, SRRM2, SRSF5, SSBP3, SSR4, ST14, ST3GAL1, ST7, STAB1, STARD7, STAT2, STAT6, STK10, STK11, STK25, STRADB, STRN4, STX11, STX4, STX6, SUFU, SUGP1, SUGP2, SULT1A1, SUMF2, SUN2, SUPT5H, SURF2, SURF6, SWSAP1, SYNDIG1, SYNGR1, SYTL1, SZRD1, TAB1, TACC3, TADA1, TAF1C, TAF4, TAF6L, TAFA2, TAFA5, TAGLN, TANC1, TANGO2, TAOK1, TAS1R3, TBC1D10A, TBC1D10B, TBC1D10C, TBC1D13, TBC1D14, TBC1D16, TBC1D17, TBC1D25, TBC1D31, TBC1D9B, TBCC, TBCD, TBKBP1, TBX1, TBX2, TCEA2, TCF25, TCTA, TEAD2, TEAD3, TEKTIP1, TELO2, TEX261, TFAP2A, TFAP2E, TFAP4, TFRC, TGFB1, TGS1, THAP10, THAP11, THAP3, THAP4, THBS4, THEM4, THOP1, THRA, TICAM1, TIGD6, TIMM13, TIMM29, TIMM44, TIMP2, TIMP4, TIPARP, TKFC, TLE1, TLE3, TLE5, TLN1, TMC6, TMCO1, TMCO4, TMED1, TMED9, TMEFF2, TMEM115, TMEM120B, TMEM121B, TMEM134, TMEM138, TMEM140, TMEM160, TMEM18, TMEM186, TMEM187, TMEM190, TMEM198, TMEM201, TMEM203, TMEM204, TMEM217, TMEM223, TMEM61, TMEM63A, TMEM79, TMEM80, TMEM8B, TMEM9B, TMPRSS9, TNK2, TNPO2, TNRC18, TNS1, TNS3, TOB2, TOLLIP, TOM1, TOM1L2, TOP2B, TOP3A, TOP3B, TOP6BL, TOPORS, TOR3A, TOR4A, TP53I13, TPCN2, TPD52, TPGS1, TPPP, TPRA1, TPST1, TRA2A, TRABD, TRADD, TRAF2, TRAF7, TRAK1, TRAP1, TRAPPC2L, TRIB3, TRIM2, TRIM25, TRIM29, TRIM47, TRIM62, TRIO, TRIOBP, TRIP10, TRIP13, TRMT44, TRMT61A, TRMU, TRPM4, TRPV1, TRPV2, TSC2, TSC22D1, TSC22D3, TSEN2, TSHZ3, TSKU, TSNARE1, TSNAXIP1, TSPAN14, TSPAN15, TSPAN31, TSPAN4, TSPOAP1, TSR2, TSR3, TTBK2, TTC12, TTC28, TTC38, TTC6, TTL, TTLL12, TUBB6, TUBGCP2, TUSC1, TUT7, TXNDC5, TXNRD2, TYK2, TYW1, U2AF2, UAP1L1, UBA2, UBA5, UBA7, UBALD2, UBE2E3, UBE2I, UBE2J2, UBE2M, UBE4B, UBL4A, UBN1, UBTF, UBXN6, UCHL5, UCK2, UCKL1, UCN, UFSP1, UNC119B, UNC93B1, UNK, UNKL, UPF1, UPK2, UQCC2, UQCC5, UQCR11, URB1, URB2, USF2, USP1, USP18, USP22, USP42, USP45, USP47, USP7, UTP18, UTS2B, UVSSA, VAC14, VAMP2, VAPA, VASP, VAV2, VDAC1, VGLL4, VIPR2, VPS18, VPS25, VPS26B, VPS26C, VPS37B, VPS37C, VPS4A, VPS53, VRK2, VRK3, VSIG10L, VSTM2L, VWA2, WASHC1, WBP1L, WDR24, WDR27, WDR33, WDR5, WDR55, WDR83OS, WDR86, WDR90, WHAMM, WHRN, WIPI2, WNK2, WNT5B, WNT9A, WRAP73, WWC1, XKR8, XRCC3, XYLT2, YARS1, YIPF2, YJU2, YTHDF1, YWHAZ, ZACN, ZBTB16, ZBTB25, ZBTB3, ZBTB39, ZBTB4, ZBTB47, ZC3H12A, ZC3H12D, ZC3H18, ZC3H3, ZC3H4, ZC3H7B, ZCCHC3, ZCCHC8, ZDHHC1, ZDHHC18, ZDHHC3, ZDHHC7, ZEB2, ZER1, ZFHX3, ZFP41, ZFPM1, ZFTRAF1, ZFX, ZFYVE21, ZFYVE28, ZHX2, ZKSCAN4, ZMAT5, ZMIZ1, ZMYND19, ZNF132, ZNF135, ZNF142, ZNF148, ZNF212, ZNF273, ZNF276, ZNF282, ZNF316, ZNF317, ZNF319, ZNF324B, ZNF333, ZNF335, ZNF366, ZNF395, ZNF408, ZNF416, ZNF425, ZNF428, ZNF467, ZNF500, ZNF503, ZNF514, ZNF517, ZNF526, ZNF552, ZNF558, ZNF562, ZNF579, ZNF596, ZNF622, ZNF672, ZNF696, ZNF7, ZNF70, ZNF701, ZNF703, ZNF71, ZNF710, ZNF718, ZNF740, ZNF750, ZNF761, ZNF768, ZNF775, ZNF777, ZNF783, ZNF787, ZNF789, ZNF830, ZNF862, ZNF865, ZNF875, ZSCAN18, ZSCAN22, ZSWIM5, ZSWIM9, ZXDC, ZZEF1

Column: DataSheet_1.xlsx-supplementary_table_1-Unnamed_1
Caption: two included piRNAs. Module brown consisted of hsa_piR_000627, hsa_piR_005553, and 2,721 other genes ( **Supplementary Table 1**)  Click here for additional data file
Genes (1933): AADAT, AARS2, ABCA1, ABCA2, ABCB8, ABCB9, ABCC11, ABCD1, ABCF2, ABHD12, ABHD14A, ABHD15, ABHD16B, ABHD17B, ABHD8, ABL1, ABT1, ABTB1, ACAD10, ACAD11, ACAP3, ACBD6, ACER2, ACIN1, ACKR3, ACLY, ACOX3, ACP1, ACP4, ACP6, ACSF3, ACTB, ACTL10, ACTMAP, ACTN1, ACTR1B, ADAM15, ADAMTS1, ADAMTS7, ADAR, ADARB2, ADAT1, ADAT3, ADCY1, ADCY2, ADCY3, ADD1, ADGRA2, ADGRG1, ADGRL1, ADNP, ADNP2, ADPRS, ADRB2, AFDN, AGAP1, AGAP3, AGAP9, AGPAT3, AIMP1, AK2, AKAP19, AKAP8L, AKT1, AKT1S1, AKT2, ALDH3A2, ALG12, ALKBH5, ALKBH7, ALOX12, AMDHD2, AMFR, AMN, ANAPC11, ANAPC2, ANGEL1, ANGEL2, ANGPTL2, ANGPTL8, ANKFY1, ANKK1, ANKRD10, ANKRD11, ANKRD13D, ANKRD23, ANKRD52, ANKRD9, ANKS1A, ANKS1B, ANKS3, ANKS6, ANTKMT, ANXA11, AOPEP, AP1B1, AP1G2, AP2A1, AP3D1, AP3S1, AP3S2, AP4M1, AP5B1, AP5S1, APBA1, APC2, APEH, APEX2, APH1A, APOBEC3F, APOE, APRT, AQP11, ARFGAP2, ARFGEF1, ARGLU1, ARHGAP28, ARHGAP35, ARHGAP39, ARHGAP8, ARHGDIA, ARHGEF1, ARHGEF16, ARHGEF7, ARID3A, ARID5B, ARIH2, ARL4C, ARL6IP6, ARMC5, ARMC7, ARMC8, ARPC4, ARPC5L, ARRB1, ARRDC1, ARRDC2, ARRDC3, ARVCF, ASB1, ASB16, ASB6, ASPG, ASPRV1, ASPSCR1, ASTN2, ASXL1, ATAD3B, ATF4, ATF5, ATG101, ATG16L2, ATG4B, ATG7, ATL2, ATM, ATOH8, ATOSB, ATOX1, ATP11A, ATP11C, ATP13A1, ATP2B1, ATP8B2, ATP9A, ATXN10, AUTS2, AVEN, B3GALT6, B3GNT9, B4GALNT4, B4GAT1, BACC1, BACH1, BAIAP2L1, BAX, BBOF1, BCAS3, BCL2L2, BCL7A, BICRA, BIN3, BIVM, BLOC1S3, BLTP1, BLTP2, BMP1, BMP2, BMP8A, BOC, BOK, BOP1, BORCS6, BORCS8, BRD3, BRD4, BRD9, BRF1, BRME1, BRWD1, BSN, BST2, BTAF1, BTBD2, BUD23, C15orf61, C19orf25, C1QTNF3, C1orf226, C1orf54, C20orf144, C2CD4C, C3, C6orf132, C8orf34, C9orf43, CABIN1, CABLES2, CACTIN, CADM4, CADPS, CALM3, CAMK2B, CAMK2N2, CAMSAP2, CAMSAP3, CAPN1, CAPN15, CAPRIN1, CAPS, CAPZB, CARD11, CARD8, CARM1, CASTOR2, CASZ1, CATSPERH, CBLN3, CBR3, CBX3, CBX4, CBX6, CBX7, CBY3, CC2D1B, CCAR2, CCDC102A, CCDC12, CCDC127, CCDC134, CCDC136, CCDC157, CCDC159, CCDC167, CCDC183, CCDC22, CCDC40, CCDC50, CCDC57, CCDC61, CCDC71, CCDC85B, CCDC86, CCDC88C, CCDC9, CCDC97, CCDC9B, CCN4, CD2BP2, CD37, CD72, CD74, CD81, CD82, CDC25B, CDC37, CDC42BPA, CDC42BPB, CDC42BPG, CDC42EP1, CDC42EP3, CDK10, CDK14, CDR2, CDR2L, CDV3, CELSR1, CEMP1, CENPB, CENPT, CENPX, CEP164, CEP72, CERS4, CFAP119, CFAP157, CFAP410, CFLAR, CGN, CHAF1A, CHD3, CHD7, CHEK2, CHERP, CHIC2, CHKA, CHKB, CHMP3, CHMP4B, CHMP6, CHPF2, CHRM1, CHST10, CHST2, CHTF18, CIAO3, CIC, CIMAP1B, CINP, CITED2, CLASRP, CLBA1, CLCN7, CLDN7, CLK1, CLK3, CLN6, CLPTM1, CLTCL1, CLUH, CMIP, CMTR1, CNDP2, CNNM1, CNNM4, CNP, CNPPD1, CNPY3, COA3, COG8, COL18A1, COL5A1, COL6A1, COL7A1, COLGALT1, COMMD5, COMT, COQ5, CORO1B, COX7A1, COX7A2L, COX8A, CPLANE2, CPNE1, CPSF4, CPT2, CPTP, CPXM1, CRACR2B, CRELD2, CROCC, CRTC1, CSAD, CSDC2, CSGALNACT1, CSK, CSNK1D, CSNK1E, CSNK1G2, CST7, CSTB, CTBP2, CTC1, CTDNEP1, CTDSP1, CTNNBIP1, CTNS, CTPS2, CTRL, CTSA, CTSB, CTSD, CTSF, CTTN, CTU1, CTXN1, CUEDC1, CUL4A, CUL9, CUX2, CXXC5, CYB561A3, CYB561D2, CYB5R3, CYBC1, CYGB, CYP51A1, CYS1, CYSRT1, CYTH1, D2HGDH, DAP, DAPK3, DAZAP1, DBF4B, DBN1, DBNL, DBP, DCAF10, DCAF12L2, DCAF7, DCLK2, DCPS, DCTN4, DDA1, DDB1, DDX28, DEF6, DEGS2, DENND2A, DENND2B, DENND3, DENND6B, DEXI, DGAT1, DGCR2, DGKD, DGKQ, DGKZ, DHRS3, DHX30, DHX34, DHX8, DIDO1, DIP2A, DIPK1B, DIPK2A, DIRAS1, DIS3L2, DLGAP4, DLL4, DLST, DMPK, DMXL1, DNAAF1, DNAAF5, DNAAF9, DNAJB1, DNAJC14, DNAJC30, DNAJC4, DNAL4, DNASE1, DNASE1L2, DND1, DNLZ, DNM1, DNM2, DNMT3A, DNPEP, DOCK6, DOLK, DOP1B, DOT1L, DPAGT1, DPCD, DPYSL3, DRC3, DSE, DST, DUSP7, DVL2, DYNC2I2, DZIP1L, E2F1, EAF1, ECE1, ECHDC2, ECHS1, EDC3, EDEM1, EEF1AKMT4, EEF2, EEFSEC, EFCC1, EFNB1, EGLN2, EHD1, EHMT1, EIF1, EIF2AK3, EIF3I, EIF4EBP3, EIF5AL1, ELF1, ELP1, ELP5, EMC10, EME2, EMILIN3, EML2, ENDOG, ENGASE, ENO3, ENOSF1, ENTPD2, ENTPD5, ENTPD6, EP300, EPAS1, EPCAM, EPHA10, EPHX2, EPN1, EPN2, EPS8L2, ERBB2, ERCC2, ERG28, ERGIC1, ERN1, ERVH48-1, ESRRA, ESYT1, EVA1B, EVA1C, EVI5L, EVL, EVPL, EXD3, EXOC3, EXOC7, EXTL3, FAAH, FAAP20, FADD, FADS1, FAM107A, FAM117A, FAM120C, FAM171A2, FAM20C, FAM229A, FAM43A, FAM50A, FAM81A, FANCA, FAT1, FBRS, FBRSL1, FBXL14, FBXL17, FBXL19, FBXL6, FBXL7, FBXO10, FBXO11, FBXO24, FBXO42, FBXO46, FBXW7, FCGBP, FCGRT, FEM1A, FEV, FGD1, FGD2, FH, FHIP2B, FIZ1, FKBP1C, FKBP2, FLCN, FLRT1, FLT4, FLVCR2, FN3K, FNDC10, FOS, FOXA1, FOXK1, FOXK2, FOXO3, FOXO4, FOXQ1, FOXS1, FRAS1, FRAT2, FRMD4B, FSTL3, FTSJ3, FZD1, FZD8, FZR1, GAA, GADD45G, GADD45GIP1, GAK, GALNS, GALNT17, GAMT, GAPDHS, GARRE1, GAS2, GAS6, GATA2, GATA5, GATD1, GBE1, GBF1, GCC1, GCN1, GDF15, GDPGP1, GEMIN4, GEMIN5, GGT7, GHR, GID4, GIGYF1, GIMAP2, GIPC3, GJD3, GLB1L, GLB1L2, GLB1L3, GLG1, GLI4, GLRX5, GLUD2, GMPPB, GMPR, GNA11, GNA12, GNAI2, GNB1L, GNG7, GNPTG, GORASP1, GOSR2, GOT1, GPAT4, GPATCH4, GPC1, GPHN, GPKOW, GPR137, GPR27, GPR37, GPS1, GPS2, GPSM1, GRAMD1A, GRB10, GRHL2, GRID2IP, GRK2, GRM7, GRWD1, GSAP, GSE1, GSN, GSS, GSTZ1, GTF2E2, GTF3C1, GTF3C2, GTPBP1, GTPBP2, GUCY1A1, H1-0, H1-10, H1-2, H1-3, H1-4, H1-5, H2AC11, H2AC12, H2AC13, H2AC15, H2AC16, H2AC25, H2BC12, H2BC26, H3-3B, H3C10, H3C11, H3C7, H4C1, H4C16, H4C2, H4C4, HAGH, HAGHL, HARBI1, HARS1, HAS3, HCFC1, HCN2, HDAC4, HDAC5, HDAC9, HDLBP, HELZ2, HERC4, HES1, HEXD, HGD, HGS, HGSNAT, HID1, HIGD2A, HIRIP3, HMCES, HMCN2, HMGCL, HMGN2, HNRNPA0, HNRNPF, HNRNPL, HNRNPM, HNRNPUL1, HOMEZ, HOXB13, HOXC4, HPCA, HPCAL1, HPDL, HPN, HPS6, HS1BP3, HS6ST1, HSD11B2, HSD17B1, HSF1, HTRA2, HTRA3, HTT, HUNK, IDUA, IER5L, IFT122, IFT80, IGF1R, IGF2R, IGHMBP2, IK, IL18BP, IL2RB, ILF3, IMP3, INAFM1, ING5, INHA, INO80E, INPP4A, INPP5E, INPP5K, INSR, INSYN1, INSYN2B, INTS1, INTS10, INTS5, IP6K2, IPO13, IPPK, IQCN, IQGAP2, IQSEC1, IQSEC2, IRF2BP1, IRF2BPL, IRGQ, IRS1, ISG20L2, ISY1, ITFG1, ITGA3, ITGB2, ITGB5, ITGB8, ITPA, IVD, JAG1, JAK3, JPT2, JUN, JUP, KANK1, KANK2, KARS1, KAT2A, KATNB1, KCND1, KCNJ11, KCNK5, KCNN2, KCTD11, KCTD5, KDELR1, KDELR2, KDM2A, KDM2B, KDM3B, KDM4A, KDM4B, KHDRBS3, KHNYN, KHSRP, KIAA0319L, KIAA1671, KIF13B, KIF1C, KIF5C, KIFC2, KLC1, KLC2, KLC4, KLF15, KLF16, KLF2, KLF4, KLF5, KLHDC4, KLHDC7B, KLHL11, KLHL22, KLHL24, KLHL25, KLHL26, KLHL29, KLHL36, KLK2, KLK3, KMT2B, KMT2D, KMT5A, KMT5B, KMT5C, KNDC1, KRT14, KTI12, KXD1, L3MBTL1, LAMA5, LAMC3, LAMP5, LAMTOR4, LARP1, LARP4B, LATS2, LBHD1, LCAT, LCNL1, LDLRAD4, LDLRAP1, LEMD2, LETM1, LHPP, LIMD2, LIME1, LINGO3, LMAN2, LMF1, LMNA, LMNB2, LMTK2, LNPEP, LONP1, LONRF1, LRFN1, LRFN3, LRMDA, LRP3, LRP5, LRPAP1, LRRC27, LRRC3, LRRC45, LRRC47, LRRC75A, LSM7, LTBP4, LYL1, LYPD3, LYPLA2, MACIR, MAD1L1, MAEA, MAFG, MAGEE1, MAGEH1, MAGEL2, MAGI3, MAMDC4, MAN1C1, MAN2B2, MAP2K2, MAP2K7, MAP3K10, MAP3K2, MAP9, MAPK12, MAPK13, MAPK8IP3, MAPK9, MAPKAPK2, MARCKSL1, MAST3, MATCAP1, MAU2, MAVS, MBD3, MBNL1, MBOAT1, MBTPS1, MC1R, MCF2L, MCFD2, MCM3AP, MCRIP2, MDGA1, MEA1, MED11, MED15, MED9, MEF2D, MEGF6, MEIS1, MELTF, MEPCE, METRN, METTL22, METTL27, MEX3C, MFSD11, MFSD12, MGAT1, MGAT2, MGMT, MGRN1, MIB2, MICAL3, MICALL1, MICALL2, MID2, MIER2, MLLT1, MLLT11, MMAB, MMP15, MMP2, MMP24, MMP24OS, MMP25, MMP9, MN1, MNMIP1, MNT, MOB2, MOB3A, MOCOS, MORC2, MORN1, MPC2, MPRIP, MPV17, MRGBP, MRNIP, MROH1, MRPL14, MRPL20, MRPL37, MRPL41, MRPL54, MRPL57, MRPS15, MRPS17, MRPS21, MRPS26, MRPS30, MRTO4, MSI2, MSL1, MSMP, MSX1, MTA1, MTA2, MTA3, MTCL1, MTCL2, MTG1, MTG2, MTHFR, MTHFSD, MTOR, MTRFR, MTSS2, MUC3A, MUL1, MX2, MXD3, MXD4, MXRA7, MYCL, MYDGF, MYH9, MYL5, MYL6, MYLIP, MYLK, MYO15B, MYO1C, MYORG, MYPOP, N4BP1, N4BP3, NACC1, NACC2, NADSYN1, NAGLU, NALF2, NATD1, NBEA, NBEAL2, NBPF19, NCBP2AS2, NCOA2, NCOA4, NCOA5, NCOR2, NDEL1, NDRG1, NDST1, NDUFA1, NDUFA11, NDUFA8, NDUFAF3, NDUFAF8, NDUFB11, NDUFS6, NECAB3, NECTIN1, NECTIN2, NELFA, NEURL2, NF2, NFAM1, NFIC, NFIX, NGRN, NHERF2, NHS, NINL, NIP7, NIPSNAP1, NISCH, NKAIN1, NLGN2, NME4, NOA1, NOB1, NOD1, NOL12, NOL8, NOSIP, NOTCH1, NOTCH3, NOXA1, NPB, NPC2, NPEPL1, NPIPA9, NPLOC4, NPRL3, NPTX2, NR2F6, NR4A1, NR4A2, NRARP, NRROS, NSD2, NTF4, NTHL1, NTMT1, NTN3, NUDC, NUDCD3, NUDT14, NUDT22, NUMA1, NUP188, NUP205, NUP210, NUP62, NXF1, NXT1, OAS3, OAZ1, OBSL1, ODAD3, OGFOD3, OGFR, OMP, OPLAH, ORAI3, OSBPL5, OSR1, OTUD7B, P2RY11, P2RY4, P3H3, P4HTM, PABIR3, PACS1, PACS2, PACSIN3, PAFAH1B1, PAK4, PALLD, PALM, PANK2, PANO1, PAQR3, PARD6G, PARP1, PARP10, PARP6, PARS2, PARVG, PBX1, PC, PCBP1, PCDH12, PCDHB5, PCID2, PCIF1, PCNP, PCNT, PCNX3, PDAP1, PDCD11, PDE4B, PDE5A, PDE8B, PDF, PDGFA, PDGFB, PDGFRB, PDIA4, PDIA5, PDLIM7, PDXK, PEF1, PELO, PEPD, PER1, PEX10, PEX6, PFDN2, PGAM2, PGAP6, PGBD2, PGD, PGLS, PGM1, PGP, PGPEP1, PGS1, PHAF1, PHF12, PHF2, PHF21B, PHLDB3, PHLPP1, PHPT1, PI4KA, PIAS4, PICK1, PIDD1, PIEZO1, PIGG, PIGQ, PIKFYVE, PILRB, PIM3, PINK1, PIP5K1C, PISD, PITHD1, PITX1, PKD1, PKM, PKMYT1, PKP3, PLCH2, PLEC, PLEKHF1, PLEKHH1, PLEKHH3, PLEKHJ1, PLEKHN1, PLOD1, PLTP, PLXNA1, PLXNA3, PLXNB1, PLXNB2, PLXNB3, PLXND1, PMEL, PMEPA1, PMFBP1, PMVK, PNKP, PNMA8B, PNPLA2, PNPLA7, POFUT2, POLD4, POLDIP2, POLR2J, POLR2L, POLR3H, POLRMT, POM121, POM121C, POP4, POP7, POU2AF3, POU2F2, POU5F2, PPAN, PPCDC, PPDPF, PPIB, PPM1L, PPP1CA, PPP1R13B, PPP1R14B, PPP1R16A, PPP1R3E, PPP1R3F, PPP1R3G, PPP1R7, PPP1R9B, PPP2R5C, PPP4R1, PPP5C, PPP6R1, PRAC1, PRCC, PRDX5, PREX1, PRKACA, PRKCE, PRKCH, PRKCI, PRKCSH, PRKCZ, PRKD1, PRKRIP1, PRMT2, PRMT7, PROB1, PROCR, PROM2, PRPF19, PRPF6, PRR12, PRR14, PRR36, PRRC2B, PRRX2, PRSS53, PRSS8, PSD4, PSEN2, PSKH1, PSMB2, PSMD3, PSTK, PSTPIP1, PTCD1, PTCH1, PTGDS, PTMA, PTOV1, PTP4A1, PTPA, PTPDC1, PTPN18, PTPRF, PTTG1IP, PURA, PWWP2B, PXDN, PXN, PYGB, PYGO2, QRICH2, QTRT1, RAB11B, RAB11FIP4, RAB11FIP5, RAB17, RAB33B, RAB35, RAB40B, RAB40C, RABGEF1, RABL6, RAC2, RACK1, RAD23B, RAD9A, RAI1, RALGAPA2, RALGDS, RAMP3, RASD2, RBBP6, RBFOX2, RBL2, RBM12B, RBM14, RBM15B, RBM17, RBM7, RBPMS, RC3H1, RCC1L, RCC2, RCOR3, RECQL5, REEP6, REM1, RERE, RETREG2, REXO1, RFFL, RFX1, RGL4, RGMB, RGS11, RGS12, RHBDF1, RHOA, RHOD, RHOF, RHOQ, RHOT2, RHPN1, RIC8A, RIN2, RIOX1, RIPOR1, RNF10, RNF103, RNF113A, RNF123, RNF126, RNF130, RNF149, RNF150, RNF168, RNF170, RNF187, RNF207, RNF213, RNF215, RNF216, RNF4, RNF44, ROCK1, ROM1, RPL10, RPL18A, RPL19, RPL30, RPL36, RPLP1, RPS19, RPS28, RPS6KA2, RRP36, RRP9, RSAD1, RTL6, RTL8A, RTN4RL2, RUFY1, RUNX2, RUSC1, RUVBL1, RXRA, SAFB2, SALL2, SAMD1, SAMD10, SAMD4B, SANBR, SAR1B, SARM1, SART1, SASH3, SAT1, SATB2, SBF1, SBF2, SBK1, SCAF1, SCAMP2, SCAMP4, SCAP, SCMH1, SCRN2, SCX, SDF2L1, SDHA, SDHAF1, SDHC, SEC22C, SEMA4C, SEMA4D, SEMA6B, SENP3, SEPHS2, SERGEF, SET, SETD2, SETD3, SEZ6L2, SF1, SF3A1, SF3A2, SF3B5, SFI1, SFN, SFRP1, SGMS1, SGSH, SGSM2, SGTA, SH2B3, SH3BP1, SH3BP5L, SH3D19, SH3GLB2, SH3RF3, SH3TC1, SH3YL1, SHANK2, SHARPIN, SHC2, SHROOM2, SIAH1, SIDT2, SIGIRR, SIPA1L3, SIRAL1, SIRAL2, SIVA1, SIX5, SLAIN2, SLC11A2, SLC12A9, SLC17A9, SLC19A1, SLC1A4, SLC1A5, SLC25A10, SLC25A21, SLC25A23, SLC25A36, SLC25A38, SLC25A42, SLC25A45, SLC26A1, SLC26A6, SLC27A1, SLC27A4, SLC27A5, SLC30A4, SLC35E2B, SLC38A10, SLC39A10, SLC39A3, SLC45A4, SLC52A2, SLC5A1, SLC5A2, SLC5A6, SLC66A2, SLC6A8, SLC75A1, SLC7A1, SLC9A3, SLC9A5, SLC9A8, SLIT2, SLMAP, SLX4, SMAD7, SMARCA2, SMARCA4, SMC4, SMIM10L2A, SMO, SMPD2, SMPD3, SMPD4, SMYD5, SNAPC4, SNED1, SNRNP200, SNRNP70, SNTA1, SNX8, SOBP, SOCS5, SOD3, SOWAHB, SOX12, SOX18, SP2, SPATA13, SPATA21, SPATA25, SPATA2L, SPG7, SPINDOC, SPINT2, SPIRE2, SPPL2B, SPPL3, SPRN, SPRY1, SPRY4, SPTAN1, SPTBN5, SQLE, SQSTM1, SRA1, SRCAP, SREBF1, SRGAP2, SRRM2, SRSF5, SSBP3, SSR4, ST14, ST3GAL1, ST7, STAB1, STARD7, STAT2, STAT6, STK10, STK11, STK25, STRADB, STRN4, STX11, STX4, STX6, SUFU, SUGP1, SUGP2, SULT1A1, SUMF2, SUN2, SUPT5H, SURF2, SURF6, SWSAP1, SYNDIG1, SYNGR1, SYTL1, SZRD1, TAB1, TACC3, TADA1, TAF1C, TAF4, TAF6L, TAFA2, TAFA5, TAGLN, TANC1, TANGO2, TAOK1, TAS1R3, TBC1D10A, TBC1D10B, TBC1D10C, TBC1D13, TBC1D14, TBC1D16, TBC1D17, TBC1D25, TBC1D31, TBC1D9B, TBCC, TBCD, TBKBP1, TBX1, TBX2, TCEA2, TCF25, TCTA, TEAD2, TEAD3, TEKTIP1, TELO2, TEX261, TFAP2A, TFAP2E, TFAP4, TFRC, TGFB1, TGS1, THAP10, THAP11, THAP3, THAP4, THBS4, THEM4, THOP1, THRA, TICAM1, TIGD6, TIMM13, TIMM29, TIMM44, TIMP2, TIMP4, TIPARP, TKFC, TLE1, TLE3, TLE5, TLN1, TMC6, TMCO1, TMCO4, TMED1, TMED9, TMEFF2, TMEM115, TMEM120B, TMEM121B, TMEM134, TMEM138, TMEM140, TMEM160, TMEM18, TMEM186, TMEM187, TMEM190, TMEM198, TMEM201, TMEM203, TMEM204, TMEM217, TMEM223, TMEM61, TMEM63A, TMEM79, TMEM80, TMEM8B, TMEM9B, TMPRSS9, TNK2, TNPO2, TNRC18, TNS1, TNS3, TOB2, TOLLIP, TOM1, TOM1L2, TOP2B, TOP3A, TOP3B, TOP6BL, TOPORS, TOR3A, TOR4A, TP53I13, TPCN2, TPD52, TPGS1, TPPP, TPRA1, TPST1, TRA2A, TRABD, TRADD, TRAF2, TRAF7, TRAK1, TRAP1, TRAPPC2L, TRIB3, TRIM2, TRIM25, TRIM29, TRIM47, TRIM62, TRIO, TRIOBP, TRIP10, TRIP13, TRMT44, TRMT61A, TRMU, TRPM4, TRPV1, TRPV2, TSC2, TSC22D1, TSC22D3, TSEN2, TSHZ3, TSKU, TSNARE1, TSNAXIP1, TSPAN14, TSPAN15, TSPAN31, TSPAN4, TSPOAP1, TSR2, TSR3, TTBK2, TTC12, TTC28, TTC38, TTC6, TTL, TTLL12, TUBB6, TUBGCP2, TUSC1, TUT7, TXNDC5, TXNRD2, TYK2, TYW1, U2AF2, UAP1L1, UBA2, UBA5, UBA7, UBALD2, UBE2E3, UBE2I, UBE2J2, UBE2M, UBE4B, UBL4A, UBN1, UBTF, UBXN6, UCHL5, UCK2, UCKL1, UCN, UFSP1, UNC119B, UNC93B1, UNK, UNKL, UPF1, UPK2, UQCC2, UQCC5, UQCR11, URB1, URB2, USF2, USP1, USP18, USP22, USP42, USP45, USP47, USP7, UTP18, UTS2B, UVSSA, VAC14, VAMP2, VAPA, VASP, VAV2, VDAC1, VGLL4, VIPR2, VPS18, VPS25, VPS26B, VPS26C, VPS37B, VPS37C, VPS4A, VPS53, VRK2, VRK3, VSIG10L, VSTM2L, VWA2, WASHC1, WBP1L, WDR24, WDR27, WDR33, WDR5, WDR55, WDR83OS, WDR86, WDR90, WHAMM, WHRN, WIPI2, WNK2, WNT5B, WNT9A, WRAP73, WWC1, XKR8, XRCC3, XYLT2, YARS1, YIPF2, YJU2, YTHDF1, YWHAZ, ZACN, ZBTB16, ZBTB25, ZBTB3, ZBTB39, ZBTB4, ZBTB47, ZC3H12A, ZC3H12D, ZC3H18, ZC3H3, ZC3H4, ZC3H7B, ZCCHC3, ZCCHC8, ZDHHC1, ZDHHC18, ZDHHC3, ZDHHC7, ZEB2, ZER1, ZFHX3, ZFP41, ZFPM1, ZFTRAF1, ZFX, ZFYVE21, ZFYVE28, ZHX2, ZKSCAN4, ZMAT5, ZMIZ1, ZMYND19, ZNF132, ZNF135, ZNF142, ZNF148, ZNF212, ZNF273, ZNF276, ZNF282, ZNF316, ZNF317, ZNF319, ZNF324B, ZNF333, ZNF335, ZNF366, ZNF395, ZNF408, ZNF416, ZNF425, ZNF428, ZNF467, ZNF500, ZNF503, ZNF514, ZNF517, ZNF526, ZNF552, ZNF558, ZNF562, ZNF579, ZNF596, ZNF622, ZNF672, ZNF696, ZNF7, ZNF70, ZNF701, ZNF703, ZNF71, ZNF710, ZNF718, ZNF740, ZNF750, ZNF761, ZNF768, ZNF775, ZNF777, ZNF783, ZNF787, ZNF789, ZNF830, ZNF862, ZNF865, ZNF875, ZSCAN18, ZSCAN22, ZSWIM5, ZSWIM9, ZXDC, ZZEF1
